Paper: PMC11232689
Source: Rummagene, which extracts columns of genes from supplementary tables. Genes are given as human symbols even where the study used another organism, and not in the table's order.

Column: mjhid-16-1-e2024052.nxml-Table_3-Variates
Genes (6): CRP, ESR1, HSD11B1, IL6, NAAA, SOD1
